Source: Rummagene, which extracts columns of genes from supplementary tables. Genes are given as human symbols even where the study used another organism, and not in the table's order.

Genes (225): ABCD2 ACACB AFF4 AFP AFTPH AKT1S1 ALS2 ANKRD52 AP5M1 AQP2 ARHGEF37 ARID1A ATP8B1 ATXN7L3 BAHD1 BCL11B BCL9 BICRAL BLOC1S5 BMPR1A BOD1L2 C5orf24 CAAP1 CADM1 CADM2 CALR CAMK1D CAPN6 CBL CCNJ CD6 CD93 CDYL2 CEBPG CELF2 CHMP1B CLVS2 CPEB4 CRACD CSK CSMD3 CUX2 CXXC4 DCAF12 DERL2 DESI1 DLX2 DNAJC15 DPYSL3 DRC5 DST DTNA EGF EIPR1 ELAVL2 EPC1 EPHA5 EPS8 ERBB4 ETF1 EVX2 EXPH5 FAM204A FBXO33 FZD4 FZD5 GABRA1 GATA6 GATAD2B GDNF GLG1 GPBP1 GPBP1L1 GPCPD1 GPR137C GPR160 GRIN2B HDLBP HEY2 HLF HMGB1 HNRNPA0 HOOK1 HSBP1 HTR2C HTT IKZF4 IL1RAPL1 ITCH JAK2 KDM3A KDM6B KDM7A KPNA3 KRT80 L3MBTL4 LAMC1 LIN28B LIN7A LNPEP LPP LRP8 LRRC4C LYSMD1 MAL2 MAPRE1 MARCKS MED13 MEF2D MEMO1 METAP1 MEX3A MICAL2 MIMS1 MLLT3 MMP16 MSH6 MSL2 MSL3 MYBBP1A MYLIP MYO1C NAA15 NACC1 NCOA1 NEO1 NETO1 NEUROG2 NHLH2 NHS NIPBL NLGN1 NPR3 NRXN3 NTNG1 OLIG2 OLIG3 PARP8 PAX9 PCNX1 PDCD6IP PDK3 PHF14 PLXNA1 PPM1H PRDM6 PRKCE PRPF38B PRPF40A PTEN PTGR3 PTPRT PURB RAB11A RAD23A RANBP10 RAP2B RBBP5 RBM18 RBMS2 RC3H1 RETREG2 RGS7BP RNF138 RP2 RPS6KA3 RSBN1 SBNO1 SEPTIN7 SERBP1 SIKE1 SIPA1L3 SLC22A9 SLC24A4 SLC31A1 SLC35D1 SMAD7 SOX6 SP4 SRR SSX2IP STK17B TAOK1 TASOR TCERG1L TENT2 TGFBR2 TLR4 TMED8 TMEM106B TMEM131 TMEM161B TMEM236 TMEM255A TMPRSS11A TMTC1 TNFRSF11A TNPO2 TOB1 TRAPPC14 TRIP4 TTC4 TTC9 UBE2D4 VANGL2 VASH2 VPS35 VPS37C XIAP XKR4 YBX1 YLPM1 ZBED3 ZBTB2 ZBTB20 ZBTB7A ZC3H4 ZEB1 ZFC3H1 ZFP91 ZNF207 ZNF24 ZNF292 ZNF423 ZNF521
Column: IANN_A_2548385_SM5251.xlsx-Sheet1-TargetScan

Paper: PMC12372516
